Source: Rummagene, which extracts columns of genes from supplementary tables. Genes are given as human symbols even where the study used another organism, and not in the table's order.

Genes (14): ZKSCAN3 ATF4 FOXO1 FOXO3 STAT3 E2F1 TFEB CEBPB SOX2 STAT1 ATF5 GATA1 JUN TP53
Column: v1.xml-Table_1-Transcription_factor

Genes (10): ATG7 RB1CC1 ATG9A ATG12 ATG10 ATG16L1 BECN1 MAP1LC3A ATG5 ULK2
Column: v1.xml-Table_2-Target

Paper: PMC4441840
